Gene lists read by software from the paper's tables and supplementary files (Rummagene). Names were converted to human gene symbols, whatever the organism studied; row order is not kept.

Genes (10): TLR3, TLR10, TLR6, TLR5, TLR8, TLR2, TLR7, TLR1, TLR9, TLR4
Column: brainsci-11-01373.nxml--TLR
Caption: In humans and mice together, we have observed 13 different TLRs: TLR1 to TLR13 (**Table 1**)  The different TLRs found in humans and mice, and the ligands that activate those TLRs (TLR10 is not functional in mice, while TLR11 is not detected in humans)CD281CD282CD283CD284CD285CD286CD287CD288CD289CD290

Genes (8): TLR4, TLR8, TLR6, TLR1, TLR2, TLR9, TLR10, TLR3
Column: brainsci-11-01373.nxml--CD

Paper: PMC8615980
